Paper: PMC10559604
Source: Rummagene, which extracts columns of genes from supplementary tables. Genes are given as human symbols even where the study used another organism, and not in the table's order.

Column: 12967_2023_4580_MOESM1_ESM.docx-1-Gene
Caption: the current study. Details of the data sources can be found in Additional file **1**  Additional file 1: Table S1. Source of GWAS summary statistics. Table S2. Instrumental variables for AAs used in this study. Table S3. Causal relationships between AAs and CVDs with suggestive significance in European population. Table S4. Causal relationships between AAs and CVDs with suggestive significance in EAS population
Genes (34): ABCG2 AP1G1 CCDC38 CPS1 DDX19B DGKB EDIL3 ERGIC1 F12 FGF12 FTO GCKR GREB1 HAL HMHB1 HNF1A HOGA1 KLKB1 LMO1 LTA4H NTN4 NUP37 P3H2 PAH PKD1L2 PPM1K PRODH PSPH RBMS2 SLC16A10 SLC1A4 SLC38A4 TGFBR3 ZPR1
